Paper: PMC10333082
Gene lists read by software from the paper's tables and supplementary files (Rummagene). Names were converted to human gene symbols, whatever the organism studied; row order is not kept.

Column: aging-15-204830-s002.xlsx-TEX-related_DEGs-Unnamed_1
Caption: the clinical characteristics of TCGA and ICGC cohorts and TEX-related DEGs are presented in **Supplementary Table 1**
Genes (269): TCEAL9, CD53, SPRY1, GZMM, SIT1, ALOX5AP, CD247, SMG1, ADGRL4, PARP1, REL, CCN1, CENPK, ACTR3, CALCRL, BUB3, PTPRC, ACAP1, TFPI, NUSAP1, EZH2, IGFBP5, PPP1R18, MYO1F, RBM3, PLK2, TMEM176A, JAK1, PRKCH, DEPP1, APOBEC3H, NDRG1, H2AZ2, HIGD1B, IL2RG, CD6, CXCR3, PRRC2C, H2AZ1, ILF3, DHFR, DUSP2, STK17B, GSN, APOBEC3C, PTMA, HCST, CLEC2B, CGAS, ARHGAP30, LDB2, TYMS, CD3G, RUNX3, FLT1, IKZF3, LHFPL6, XCL1, HMGN1, SH2D1A, ITGB2, H1-4, CNTRL, ZBTB16, DOCK8, CCL4L2, NFIB, COL6A1, PDE4D, DOK2, CAVIN1, APOA1, RPA3, CD37, ITGA4, XCL2, PYHIN1, GTSE1, ISG20, DNMT1, TRAT1, RHOH, BCL11B, PKIG, PTP4A2, ANGPTL8, NOP58, CRTAM, CELF2, SELENOM, TPR, THBD, KRT8, CD70, LCK, GZMH, ICAM2, HELLS, MFGE8, MAD2L1, TCP1, ARPC5L, JUN, COTL1, TERF2IP, GMFG, KLRB1, IL2RB, CST7, CCL3, CTSW, TNFAIP8, DNAJC9, CCL4, ASGR2, GZMB, GBP5, ADAMTS9, SLA, ALB, CTSD, TINAGL1, IFI16, TCF4, GNG2, HES1, ZNF331, TPPP3, ASPM, PDK4, PTPRB, EPSTI1, CLSPN, MEF2C, EGR1, FILIP1L, HSPH1, CD96, GAMT, MAP1B, GPR65, SPOCK2, CYRIB, PRC1, FILIP1, H1-3, TBC1D10C, HSPD1, NKG7, CCND2, MBNL1, TCIM, LPP, SNRPD1, HNRNPM, TRAF3IP3, ABRACL, BNIP3, EMB, APOBEC3G, PGF, IDH2, SP140, SAMSN1, TSC22D1, FABP5, MYL9, FN1, SMC2, PRKCB, IKZF1, KIF2A, BGN, GPBP1, DUT, CD69, CYLD, PCLAF, PRPF38B, CD44, ISYNA1, PSTPIP1, CKS1B, PPP1R14A, CENPF, BEX3, NOTCH4, SQSTM1, HSPG2, PRXL2A, HNRNPA3, MGP, SPN, CFH, IGFBP7, PPP1R2, CRISPLD2, FYB1, LCP2, WIPF1, RHOC, PTPN22, SMCHD1, KLF4, LSP1, ECSCR, HMMR, RGS5, KLRD1, EMP1, CCND3, ADAMTS4, SS18L2, JAG1, BIN2, PMAIP1, PDE7A, EDNRB, CTSC, PRF1, SLFN5, CORO1A, PRKDC, CRIP2, CAVIN3, ENG, NUF2, ARAP2, IRF1, ARHGAP29, ARPC2, CBX5, GAPDH, HCLS1, APOC3, GPSM3, LIMD2, SMC4, ARPC3, CFL1, ANXA6, CD7, HOPX, S1PR4, STK17A, RAN, EMCN, CD3E, RGL4, SELENOP, ITGAE, KIF20B, NR2F2, MBP, A2M, JPT1, CAV2, H4C3, COL6A2, GPX3, KNL1, PTPN7, HNRNPR, FNBP1, GYPC, TNFRSF1B, CALD1, PLAAT4, CD48

Column: aging-15-204830-s002.xlsx-TEX-related_DEGs-Unnamed_2
Caption: the clinical characteristics of TCGA and ICGC cohorts and TEX-related DEGs are presented in **Supplementary Table 1**
Genes (23): FGFBP2, FCN1, C1orf162, ICOS, CXCR6, FCGR3A, PDCD1, SPI1, TNFSF9, LST1, CALHM6, CLEC10A, S100A9, PLAC8, GLUL, KLRF1, IL1B, FCER1G, MS4A7, VSIG4, GNLY, CYBB, AREG
